Paper: PMC12414284
Source: Rummagene, which extracts columns of genes from supplementary tables. Genes are given as human symbols even where the study used another organism, and not in the table's order.

Column: mmc1.docx-4-Gene_symbol
Genes (17): EEF1A1, AZGP1, C3, FGB, TF, GC, CP, HP, HSP90AB1, FGA, SERPINA3, SERPINA1, ORM1, CLU, C1R, C4A, HSP90AA1
